Paper: PMC6480248
Gene lists read by software from the paper's tables and supplementary files (Rummagene). Names were converted to human gene symbols, whatever the organism studied; row order is not kept.

Column: ijms-20-01589.nxml--AQP
Caption: to AQPs 1, 2, 3, and 4, which are the focus of this review. **Table 1**  A summary of AQPs 0–12 showing the information available on their structure, permeability, location within the body and pathophysiology. The osmotic water permeability coefficient (Pf) relates the magnitude of bulk water flow across a membrane in response to hydrostatic or osmotic pressure gradients to the magnitude of the driving pressure gradient. It depends on both the permeability of individual water channels and the density of channels in the membrane. Pgly is the glycerol permeability coefficient. The single channel osmotic water permeability coefficient (pf) is also given where availableAQP0AQP1AQP2AQP3AQP4AQP5AQP6AQP7AQP8AQP9AQP10AQP11AQP12
Genes (13): AQP1, AQP10, AQP11, AQP12A, AQP2, AQP3, AQP4, AQP5, AQP6, AQP7, AQP8, AQP9, MIP
